Paper: PMC6456656
Source: Rummagene, which extracts columns of genes from supplementary tables. Genes are given as human symbols even where the study used another organism, and not in the table's order.

Column: Table_1.XLSX-Supplymentary_Table_1-Unnamed_1
Caption: function and is extremely intolerant of LoF variation. Thus, we summarized the overlapped genes (**Supplementary Table 1**)  Click here for additional data file
Genes (1910): A2M, A2ML1, AADAC, AAGAB, AASDH, ABCA1, ABCA12, ABCA13, ABCA2, ABCA3, ABCA4, ABCA7, ABCA8, ABCB9, ABCC12, ABCC3, ABCC4, ABCD4, ABCF1, ABCF2, ABCG2, ABCG4, ABHD12, ABI2, ABI3BP, ABL1, ABL2, ABR, ACACB, ACAD10, ACAP2, ACE, ACHE, ACKR1, ACKR2, ACLY, ACO1, ACOT11, ACP4, ACSS1, ACTB, ACTG1, ACTL7B, ACTN1, ACTN4, ACTR6, ACVR1, ADAMTS10, ADAMTS13, ADAMTS17, ADAMTS18, ADAMTS9, ADAMTSL1, ADAP1, ADCY5, ADCY7, ADCY9, ADGRB1, ADGRE1, ADGRE3, ADGRF4, ADGRL2, ADGRV1, ADNP, AFAP1, AFG2A, AGAP1, AGAP2, AGO1, AGO3, AGO4, AGT, AHDC1, AHNAK2, AJUBA, AKAP1, AKAP12, AKAP9, AKNA, ALCAM, ALDH16A1, ALDH18A1, ALDH1A3, ALDH1L1, ALDH5A1, ALK, ALMS1, ALPK3, AMACR, AMIGO1, AMOTL1, AMPD1, AMPD2, AMZ1, ANGPT2, ANGPTL2, ANGPTL4, ANK1, ANK2, ANK3, ANKRD11, ANKRD17, ANKRD35, ANKRD44, ANKRD50, ANKS1A, ANKZF1, ANO3, ANO9, ANP32A, ANP32D, AP1G1, AP2A2, AP3D1, APBB1, APC2, APCDD1, APCS, APOL4, APOL5, ARAP1, ARFGEF3, ARHGAP19, ARHGAP21, ARHGAP28, ARHGAP32, ARHGEF1, ARHGEF10, ARHGEF11, ARHGEF15, ARHGEF17, ARHGEF2, ARHGEF3, ARID1A, ARID1B, ARID2, ARID5B, ARMC3, ARMC9, ARNT2, ARPP21, ARRB2, ARRDC1, ARSI, ARSL, ARVCF, ARX, ASAP2, ASB1, ASB16, ASH1L, ASIC3, ASPM, ASPSCR1, ASTL, ASXL1, ASXL3, ATG2A, ATG2B, ATP10A, ATP10B, ATP11A, ATP11C, ATP1A1, ATP1A3, ATP2A2, ATP2B2, ATP4A, ATP6V1A, ATP8A1, ATP8B1, ATRN, ATXN2L, AUTS2, AVEN, AXL, B3GNT3, B4GALNT1, BAIAP2, BAP1, BAX, BAZ1A, BAZ1B, BAZ2B, BCAR3, BCAT1, BCHE, BCL11A, BCL9L, BCORL1, BICRA, BICRAL, BIRC6, BLNK, BLTP1, BMP1, BNC1, BNIPL, BRAF, BRCA1, BRCA2, BRD1, BRD3, BRD4, BRD9, BRF1, BRPF1, BRSK1, BRSK2, BRWD1, BSN, BSND, BTBD2, BTBD9, BTN1A1, BTN2A1, BTN3A1, BTNL9, BUB1, C10orf90, C12orf57, C2CD3, C2orf42, C3, CA10, CABIN1, CABP7, CACNA1A, CACNA1B, CACNA1C, CACNA1E, CACNA1G, CACNA1H, CACNA1I, CACNA1S, CACNA2D2, CAMK2A, CAMSAP3, CAMTA1, CAPN12, CAPN15, CAPN5, CAPN8, CAPN9, CAPRIN2, CAPS, CARD10, CASK, CASKIN1, CASKIN2, CBL, CBLL1, CBX5, CCDC116, CCDC18, CCDC183, CCDC27, CCDC40, CCDC57, CCDC6, CCDC73, CCDC87, CCDC88A, CCDC88C, CCHCR1, CCNB1, CCNI, CCP110, CD14, CD163, CD163L1, CD22, CD59, CDAN1, CDC42BPA, CDC42BPB, CDCA7L, CDCP2, CDH13, CDH2, CDH23, CDH5, CDK13, CDK18, CEACAM18, CECR2, CELSR1, CELSR2, CELSR3, CEMIP, CENATAC, CEP162, CEP164, CEP170B, CEP192, CEP290, CEP85L, CEP89, CERK, CERT1, CES4A, CFAP65, CFAP74, CFAP91, CGNL1, CHD1, CHD2, CHD3, CHD4, CHD5, CHD7, CHD8, CHD9, CHGA, CHMP1A, CHMP2A, CHRNG, CHSY1, CHSY3, CHTF18, CIC, CILP, CILP2, CIT, CLASP1, CLASP2, CLCA2, CLCN1, CLCN6, CLCN7, CLEC16A, CLIP2, CLNK, CLNS1A, CLPX, CLTC, CLTCL1, CMPK2, CNGA3, CNGB1, CNGB3, CNNM4, CNOT1, CNOT3, CNST, CNTNAP4, CNTRL, COG1, COG4, COG7, COL12A1, COL15A1, COL20A1, COL23A1, COL26A1, COL27A1, COL3A1, COL5A3, COL6A2, COL6A6, COL7A1, COPA, COPS2, COX4I1, CPE, CPLANE1, CPLX3, CPPED1, CPT1B, CPZ, CR1L, CRACDL, CRAMP1, CRB1, CRB2, CREBBP, CROCC, CRY2, CRYBG3, CSAD, CSDE1, CSF2RB, CSMD1, CSMD2, CSNK2A1, CSRNP3, CTC1, CTCF, CTNNA2, CTNNB1, CTNS, CTR9, CTSL, CTTNBP2, CUBN, CUL1, CUL3, CUL7, CUL9, CUX2, CXCR6, CYB561D1, CYFIP2, CYP26B1, CYP27B1, CYP27C1, CYP4F12, DAB2IP, DACT1, DAPK1, DBR1, DCAF1, DCAF11, DCAF4, DCDC1, DCHS1, DCHS2, DCLK1, DCLK3, DDI2, DDX20, DDX23, DDX3X, DDX42, DDX5, DDX50, DDX60, DEAF1, DENND2C, DENND4A, DENND4B, DENND4C, DENND5A, DENND6B, DET1, DGCR2, DGCR8, DGKZ, DHX29, DHX37, DHX8, DHX9, DICER1, DIDO1, DIP2C, DIS3, DIS3L2, DLC1, DLEC1, DLG2, DLG5, DLX4, DMC1, DMD, DMXL2, DNA2, DNAAF9, DNAH1, DNAH10, DNAH11, DNAH12, DNAH17, DNAH2, DNAH3, DNAH5, DNAH6, DNAH7, DNAH9, DNAJA1, DNAJA4, DNAJB6, DNAJC27, DNAJC6, DNASE1, DNASE2B, DNHD1, DNMBP, DNMT3A, DOCK1, DOCK10, DOCK4, DOCK5, DOCK7, DOCK8, DOHH, DOT1L, DPEP2, DPP3, DPP6, DPYD, DPYSL5, DRC3, DSCAM, DSCAML1, DSG2, DST, DTX1, DUOX1, DUSP14, DUSP15, DVL1, DVL3, DYNC1H1, DYNC1LI2, DYRK1A, DYSF, DZIP3, EBF3, ECD, ECE1, ECE2, ECM2, EDRF1, EEF1A2, EEF1D, EEF2, EEF2K, EFCAB12, EFCAB6, EFR3B, EFTUD2, EGLN2, EHD1, EIF2AK3, EIF3A, EIF3B, EIF4G1, EIF4G2, ELAPOR1, ELAVL2, ELL, ELOVL1, ELP1, EMC10, EME2, EML6, ENO3, ENPP2, ENTR1, EP300, EP400, EPB41, EPB41L1, EPB42, EPHA1, EPHA10, EPHA5, EPHB3, EPN2, EPPK1, ERBB2, ERBB4, ERCC6, ERCC6L, ERF, ERI1, ERICH3, ERN2, ESCO1, ESPN, ESYT1, ETV2, ETV4, EVC2, EVPL, EWSR1, EXD3, EXO1, EXOC2, EXOC3L1, EXOC5, EXT1, EXT2, EXTL1, EYA1, EZR, F7, FAAH2, FABP4, FAM135B, FAM168B, FAM177A1, FAM186B, FAM222A, FAM8A1, FANCA, FAR1, FARS2, FARSA, FASN, FAT1, FAT2, FAT3, FAT4, FAXDC2, FBLN7, FBN1, FBN2, FBN3, FBXL14, FBXL16, FBXL18, FBXL19, FBXL6, FBXO11, FBXO31, FBXO38, FBXW9, FCGBP, FCRL6, FER1L5, FGD3, FGF12, FGF22, FGFR4, FHIP2A, FHIP2B, FICD, FILIP1, FLG, FLII, FMOD, FN1, FN3KRP, FOCAD, FOXG1, FOXK2, FOXO1, FOXP1, FOXRED1, FRAS1, FREM2, FRY, FRYL, FSD1, FSD1L, FYCO1, G3BP2, GAB2, GABRA1, GABRB2, GABRB3, GABRG2, GABRP, GAK, GAL3ST1, GALC, GALM, GALNT17, GALNT18, GALNT3, GALNT9, GAPVD1, GAS2L2, GATA4, GCLC, GCN1, GDAP2, GFM2, GFOD1, GGNBP2, GIGYF1, GIGYF2, GIMAP8, GJA10, GLB1, GLI2, GLI3, GLRA2, GLRB, GLUD1, GMPPB, GNA11, GNAI1, GNAO1, GNAS, GNB2, GNB5, GNPDA2, GNPTAB, GNPTG, GOLGA3, GOLGA5, GON4L, GOPC, GPCPD1, GPD1, GPN1, GPR108, GPR146, GPR153, GPR179, GPRASP1, GPRIN1, GPRIN3, GRHL3, GRIA1, GRIA2, GRID2, GRIK1, GRIK4, GRIN2A, GRIN2B, GRIN3B, GRM5, GRM6, GRM7, GSAP, GSE1, GTF2IRD1, GTF3C1, GTF3C2, GUCA2A, H1-4, H2AC8, H2AZ2, H2BC11, H3C8, H4C9, HACL2, HADHA, HAUS6, HCN4, HDAC3, HDAC9, HDLBP, HEATR5B, HECTD1, HECTD4, HECW2, HEG1, HELZ2, HEPACAM, HEPHL1, HERC1, HERC2, HIF3A, HIRA, HIVEP1, HIVEP2, HIVEP3, HMCN1, HMGXB3, HNRNPD, HNRNPF, HNRNPUL2, HOXB7, HPCA, HPDL, HPS3, HPS5, HPS6, HSD17B2, HSD3B1, HSP90AA1, HSPA12A, HSPA1L, HSPA4, HTR7, HTT, HUWE1, ICA1, ICA1L, ICAM1, ICE1, IDO2, IFI44L, IFNLR1, IFT81, IGF2R, IGSF10, IGSF22, IGSF3, IKBIP, IKBKE, IKZF2, IL1R2, IL20RA, IL27RA, INCENP, INO80, INPP4A, INPP5A, INSM2, INSR, INSRR, INTS1, INTS10, INTS6, IQCC, IQCE, IQGAP2, IQGAP3, IQSEC3, IQUB, IRF2, IRF2BPL, IRS1, ITGA10, ITGA11, ITGA2B, ITGA3, ITGA5, ITGA6, ITGA7, ITGA8, ITGAL, ITGAX, ITGB1, ITGB7, ITK, ITM2B, ITPR1, ITPR3, ITPRID2, ITSN1, JARID2, JCAD, JMJD1C, JMJD8, JPH3, JUP, KALRN, KANK2, KANSL1, KAT2B, KAT6A, KAT6B, KATNIP, KCNA4, KCNC1, KCND3, KCNH3, KCNH7, KCNJ3, KCNMA1, KCNQ1, KCNQ2, KCNQ3, KCNQ5, KCNT2, KCNU1, KCTD6, KDM1A, KDM1B, KDM2B, KDM3A, KDM3B, KDM4B, KDM5B, KDM5C, KDM6B, KDR, KIAA0319, KIAA0586, KIAA1217, KIAA1549, KIAA1549L, KIAA1755, KIDINS220, KIF13B, KIF14, KIF18A, KIF18B, KIF19, KIF1A, KIF20B, KIF21A, KIF24, KIF26B, KIF3A, KIRREL3, KLB, KLC1, KLF12, KLHDC1, KLHDC10, KLHL14, KLHL17, KLHL32, KMT2A, KMT2B, KMT2C, KMT2D, KMT5B, KNTC1, KPNA1, KPTN, KRT15, KRT25, KRT34, KRT71, KRT82, KRTAP1-3, L1CAM, LAMA1, LAMA2, LAMA3, LAMA4, LAMB1, LAMB3, LAMC1, LARP1, LARP4B, LARP7, LCT, LDB1, LDLRAD3, LEF1, LEMD3, LEO1, LETM1, LGALS3BP, LGR5, LHFPL3, LIG3, LIMCH1, LIMD1, LINGO2, LIPT2, LLGL1, LLGL2, LMNB2, LMTK2, LMTK3, LMX1A, LONP1, LPIN2, LPIN3, LRFN2, LRIT1, LRP1, LRP1B, LRP2, LRP4, LRP5, LRPPRC, LRRC31, LRRC4, LRRC40, LRRC75B, LRRIQ1, LRRK1, LTBP1, LTBP3, LVRN, LZTR1, MAB21L3, MACF1, MAD1L1, MADD, MAGEC1, MAMDC4, MAML2, MAN2B1, MANBA, MAP1B, MAP2K1, MAP3K1, MAP4, MAP4K4, MAP6, MAPK3, MAPK8IP1, MAPK8IP3, MAPKBP1, MARF1, MARK1, MARK2, MARK4, MASP2, MAST1, MAST2, MAST3, MAST4, MATN1, MBD5, MBTPS1, MCF2L2, MDC1, MDN1, MEAK7, MECOM, MECP2, MED12L, MED13, MED13L, MED23, MED24, MED29, MEF2C, MEF2D, MEGF11, MEGF6, MEGF8, MET, METTL14, METTL16, MFN1, MFSD12, MGAT4C, MIA2, MIA3, MIB1, MICAL2, MICALL2, MINK1, MKI67, MLH1, MMP21, MMP3, MMRN1, MMS22L, MOGS, MOV10, MPDZ, MRC2, MROH5, MRTFB, MSH3, MSH6, MSL2, MSRA, MTA3, MTCL3, MTERF4, MTF2, MTOR, MTR, MTUS1, MUC12, MUC16, MUC17, MUC2, MUC4, MUC5B, MUC6, MVK, MXD4, MYBBP1A, MYBPC1, MYCBP2, MYH10, MYH11, MYH2, MYH3, MYH6, MYH7B, MYH9, MYO10, MYO15A, MYO18A, MYO18B, MYO1E, MYO1F, MYO1G, MYO5A, MYO5B, MYO5C, MYO7A, MYO9B, MYOF, MYOM2, MYORG, MYSM1, MYT1L, N4BP1, N4BP2, N4BP2L2, NAA15, NAA40, NACC1, NALCN, NAPRT, NAV2, NAV3, NBEA, NBEAL2, NCAN, NCAPD2, NCAPD3, NCAPG, NCAPG2, NCDN, NCKAP1L, NCKAP5, NCKAP5L, NCKIPSD, NCOR1, NCOR2, NDST2, NEB, NEXMIF, NF1, NFASC, NFATC1, NFIA, NFIB, NHERF1, NHERF2, NHS, NHSL1, NHSL3, NIBAN2, NID2, NIN, NIPBL, NISCH, NLGN1, NLGN2, NLRC5, NLRP1, NLRP5, NLRP6, NLRP7, NLRX1, NMRK2, NOBOX, NOC2L, NOD1, NOS2, NOS3, NOTCH1, NOTCH3, NOTCH4, NPAP1, NPAS3, NPFFR2, NR2E3, NR2F1, NR3C2, NR4A2, NRAP, NRXN1, NRXN2, NRXN3, NSD1, NSD2, NTN1, NTRK2, NUMA1, NUP188, NUP205, NUP210, NUP214, NUP98, NUTM1, NXPE4, NYNRIN, OAF, OAS3, OBSCN, OBSL1, OFD1, OLFM2, OLFM4, OLFML2B, OPN1LW, OR11A1, OR2D2, OR2T1, OR52M1, OR5AC2, OR6N2, OSBPL3, OSBPL9, OTOP3, OTUD7A, OTX1, OVOL1, OXA1L, P2RX1, PABPC1, PACS2, PADI3, PANK2, PAOX, PAPLN, PAPPA, PAPPA2, PAPSS2, PAQR4, PAQR8, PARD3B, PAX5, PBX1, PBX3, PCDH10, PCDH15, PCDH17, PCDH7, PCDHA13, PCDHA5, PCDHB9, PCDHGA11, PCNT, PCNX1, PCOLCE, PDCD11, PDCD6, PDE11A, PDE3B, PDE4DIP, PDE6A, PDGFRB, PDK2, PDS5A, PDZD2, PDZRN4, PEAK1, PEPD, PER1, PER2, PFAS, PFKFB2, PFKL, PFKP, PGAP6, PGD, PGM3, PHACTR2, PHAF1, PHF19, PHF2, PHF21A, PHF3, PHF7, PHIP, PHLDB1, PHRF1, PI16, PIAS4, PIEZO2, PIK3C2A, PIK3C2B, PIK3R2, PIKFYVE, PITPNM1, PITPNM2, PITRM1, PIWIL4, PKD1, PKD2L1, PKHD1, PKHD1L1, PKP3, PLAC8L1, PLCB4, PLCD3, PLCD4, PLCG1, PLCG2, PLCL2, PLD5, PLEC, PLEKHA4, PLEKHA6, PLEKHA8, PLEKHG2, PLG, PLOD2, PLOD3, PLPP2, PLPP6, PLXDC1, PLXNA1, PLXNA2, PLXNA3, PLXNB1, PLXNB2, PLXNB3, PLXND1, PMFBP1, PML, PODXL2, POGLUT2, POGZ, POLA2, POLD1, POLG, POLQ, POLR1E, POLR1G, POLR2A, POLR3B, POLRMT, POM121C, POU3F1, PPARGC1B, PPIP5K2, PPL, PPM1D, PPP1R18, PPP1R9A, PPP2R5D, PPP4R4, PPRC1, PRAG1, PRDM1, PRDM15, PRG4, PRKCA, PRKD1, PRKDC, PRMT8, PRNP, PRPF18, PRPF39, PRPF40A, PRPF6, PRPF8, PRRC2A, PRRC2B, PRRC2C, PRSS38, PRTG, PRUNE2, PRX, PSAP, PSD3, PSG7, PSMB11, PSMC4, PSMC5, PSMD3, PSME4, PSMG4, PTCH1, PTEN, PTGFRN, PTK2B, PTK7, PTPN11, PTPN13, PTPN3, PTPN7, PTPRF, PTPRG, PTPRM, PTPRN2, PTPRS, PUF60, PUM1, PUS7, PXDNL, PYHIN1, QRICH1, QSER1, QTRT1, RAB11FIP2, RAB2A, RAB6B, RAD51, RAD54L2, RAI1, RALGAPA1, RALGAPB, RANBP17, RANBP6, RANBP9, RAP1GAP2, RAPGEF3, RARA, RARG, RARS1, RASGRP1, RASSF1, RASSF3, RASSF5, RB1CC1, RBBP5, RBBP6, RBL2, RBM12, RBM14, RBM27, RBM33, RBMS3, RBP3, RBPJL, RCL1, RCOR2, RDH8, RELN, RERE, RESF1, REST, RETREG2, REV3L, RFX2, RFX3, RFX7, RFX8, RGS12, RHBDF1, RIC1, RIC8B, RICTOR, RIF1, RIMBP2, RIMS1, RNF123, RNF167, RNF20, RNF213, RNF38, RNF43, RORA, RORC, RP1, RP1L1, RPAP1, RPGRIP1, RPH3A, RPL3L, RPL5, RPTOR, RRBP1, RRP1B, RRP8, RSF1, RTN4RL1, RTP2, RTTN, RUBCN, RUFY1, RUFY2, RUNDC3B, RUSC1, RYR1, RYR2, RYR3, SACK1C, SACK1H, SACS, SAFB, SAMSN1, SAMTOR, SARM1, SART3, SASH1, SAXO6, SBF1, SBF2, SCAMP2, SCARB2, SCN11A, SCN1A, SCN2A, SCN3A, SCN5A, SCN7A, SCNN1D, SCRN2, SCUBE1, SCUBE2, SDC3, SDK1, SDK2, SEC16A, SEC23A, SEC24B, SEC31A, SECTM1, SEMA3E, SEMA3F, SEMA4B, SEMA4C, SEMA6A, SENP7, SESN3, SETBP1, SETD1A, SETD1B, SETD2, SETD5, SETDB1, SETX, SF1, SF3B1, SFTPB, SGSM2, SGSM3, SH2B1, SH2D3C, SH3D19, SH3PXD2B, SH3RF3, SH3TC2, SHANK1, SHANK2, SHANK3, SHB, SHKBP1, SIDT2, SIGLEC1, SIK3, SIM2, SIN3A, SIN3B, SIPA1, SIPA1L1, SKIDA1, SKIL, SLC12A9, SLC13A1, SLC17A1, SLC1A4, SLC22A23, SLC22A9, SLC24A1, SLC24A3, SLC25A23, SLC26A7, SLC34A3, SLC39A12, SLC3A2, SLC4A1, SLC4A11, SLC4A8, SLC6A1, SLC6A12, SLC6A13, SLC6A3, SLC6A5, SLC6A8, SLC8A2, SLC8A3, SLC9A1, SLC9A3, SLC9C1, SLC9C2, SLCO1B1, SLIT3, SLX4, SMAD4, SMAP2, SMARCA4, SMARCA5, SMARCAL1, SMARCC1, SMARCC2, SMC3, SMCHD1, SMG1, SMG6, SMG7, SNAP91, SNAPC5, SNCAIP, SND1, SNRNP200, SNX13, SNX19, SNX29, SOAT1, SON, SORCS1, SORCS2, SOX10, SOX2, SP2, SPAG9, SPAST, SPATA13, SPDYC, SPEG, SPEN, SPG11, SPG7, SPIB, SPIDR, SPINDOC, SPRED2, SPTAN1, SPTB, SPTBN1, SPTBN2, SPTBN5, SRBD1, SRCAP, SRCIN1, SREBF2, SRGAP3, SRPRA, SRRM2, SSBP3, SSC5D, SSH2, ST3GAL6, ST7, STAG1, STAP2, STARD13, STARD9, STAT5A, STIL, STK31, STRA8, STRIP1, STXBP1, STXBP3, STXBP5, SULF2, SUPT16H, SUPT3H, SUPT6H, SUSD4, SV2A, SVIL, SYMPK, SYNE1, SYNE2, SYNGAP1, SYNRG, SYT1, SYVN1, SZT2, TAF4, TAF9, TANC1, TANC2, TAOK1, TAS2R3, TASOR, TASOR2, TATDN2, TBC1D10B, TBC1D16, TBC1D2, TBC1D22B, TBC1D25, TBC1D32, TBC1D4, TBCEL, TBCK, TBL1XR1, TBL3, TBR1, TBX18, TBX4, TCF3, TCF4, TCF7L2, TCP11L2, TCTN2, TDP1, TDRD1, TDRD5, TDRD6, TEAD1, TECTA, TEKT3, TEKT5, TENM1, TENM2, TENT2, TEP1, TERT, TET2, TEX10, TEX15, TFAP4, TFEB, TFIP11, TGM6, THBS1, THRAP3, THSD7A, TICRR, TIGD7, TIMELESS, TJP3, TKTL2, TLCD2, TLE1, TLE4, TLK1, TLK2, TLN2, TLR1, TLR4, TM9SF2, TM9SF3, TMC4, TMCO5A, TMEM178A, TMEM201, TMEM39B, TMEM42, TMEM51, TMEM52, TMEM87B, TMPRSS11D, TMPRSS15, TMPRSS6, TNFAIP1, TNIK, TNKS, TNPO2, TNPO3, TNRC18, TNRC6A, TNRC6B, TNS1, TNXB, TONSL, TOP3B, TOPORS, TOR1AIP1, TP53BP1, TPCN1, TPR, TPST1, TPX2, TRAF7, TRAK1, TRAPPC14, TRAPPC8, TRAPPC9, TREM2, TRIM46, TRIO, TRIP12, TRMT1, TRMT44, TROAP, TRPC5, TRPM1, TRPM2, TRPM3, TRPM5, TRPM7, TRPV3, TRRAP, TSC2, TSHZ2, TSKS, TSNARE1, TSPEAR, TSPOAP1, TSPYL2, TTC14, TTC17, TTC28, TTC39A, TTK, TTLL2, TTN, TUB, TUBA1A, TUBB4B, TUBGCP2, TULP4, TUT1, TXLNA, TXNRD1, TYRO3, U2SURP, UACA, UBAP2, UBAP2L, UBE3A, UBN1, UBN2, UBQLN3, UBR3, UBR4, UBR5, UEVLD, UFL1, UGGT1, UGGT2, UIMC1, ULK1, UMODL1, UNC13A, UNC13B, UNC13C, UNC5B, UNC5D, UNC80, UPF1, UPF2, UPF3B, URB1, USF3, USH2A, USP10, USP15, USP24, USP34, USP38, USP46, USP7, USP8, USP9X, UTP14C, UTRN, VAMP2, VAV3, VCAN, VCP, VCPIP1, VEZF1, VN1R4, VPS13A, VPS13C, VPS13D, VPS18, VPS39, VPS41, VPS4A, VWCE, VWF, WAC, WARS1, WDFY3, WDFY4, WDHD1, WDR11, WDR26, WDR27, WDR33, WDR4, WDR45, WDR59, WDR87, WIZ, WNK2, WNK4, WNT9A, WNT9B, WRN, WRNIP1, WWC1, XIRP1, XIRP2, XKR6, XPO4, XYLT1, XYLT2, YLPM1, YME1L1, YTHDC1, YWHAG, ZAN, ZBED11, ZBED8L, ZBTB18, ZBTB38, ZBTB40, ZBTB41, ZBTB45, ZBTB46, ZBTB48, ZDBF2, ZEB1, ZEB2, ZFC3H1, ZFHX3, ZFP69, ZFPM1, ZFPM2, ZFR2, ZFYVE26, ZMIZ1, ZMYM2, ZMYND11, ZNF133, ZNF148, ZNF213, ZNF215, ZNF219, ZNF250, ZNF280B, ZNF292, ZNF318, ZNF335, ZNF407, ZNF423, ZNF445, ZNF451, ZNF460, ZNF462, ZNF518B, ZNF530, ZNF532, ZNF536, ZNF574, ZNF598, ZNF628, ZNF638, ZNF644, ZNF662, ZNF668, ZNF77, ZNF777, ZNF778, ZNF786, ZNF804B, ZNF831, ZNF839, ZNF844, ZNF853, ZP4, ZRANB3, ZSWIM8, ZYX, ZZZ3
